Gene lists read by software from the paper's tables and supplementary files (Rummagene). Names were converted to human gene symbols, whatever the organism studied; row order is not kept.

Genes (5): CX3CR1, EGFR, LPIN1, RELN, RXFP4
Column: supp_gr.240093.118_Supplemental_Table_S5.xlsx-C-Unnamed_259
Caption: Supplemental Material

Genes (6): ACOX3, AMH, CAPZB, CNGA4, F2RL1, PIK3CA
Column: supp_gr.240093.118_Supplemental_Table_S5.xlsx-C-Unnamed_260
Caption: Supplemental Material

Genes (5): ADORA3, CCL17, NME3, PKN2, RABEP1
Column: supp_gr.240093.118_Supplemental_Table_S5.xlsx-C-Unnamed_263
Caption: Supplemental Material

Genes (5): ARRB1, CHRM2, HADH, IL2RG, MDM2
Column: supp_gr.240093.118_Supplemental_Table_S5.xlsx-C-Unnamed_265
Caption: Supplemental Material

Genes (5): AGAP2, CHRNB1, IL24, ITGB3, RIMKLA
Column: supp_gr.240093.118_Supplemental_Table_S5.xlsx-C-Unnamed_266
Caption: Supplemental Material

Genes (5): FGF13, IL4, OXTR, PLA2G10, WASHC5
Column: supp_gr.240093.118_Supplemental_Table_S5.xlsx-C-Unnamed_267
Caption: Supplemental Material

Genes (5): CD19, IL25, PANK3, SNX1, TACR1
Column: supp_gr.240093.118_Supplemental_Table_S5.xlsx-C-Unnamed_268
Caption: Supplemental Material

Genes (5): ADI1, ARFGAP1, FLT1, IL15RA, NPY2R
Column: supp_gr.240093.118_Supplemental_Table_S5.xlsx-C-Unnamed_269
Caption: Supplemental Material

Genes (6): CALM1, FOXO3, MET, PDGFRA, RFK, S1PR2
Column: supp_gr.240093.118_Supplemental_Table_S5.xlsx-C-Unnamed_270
Caption: Supplemental Material

Genes (5): CHRNA3, ETNPPL, IL2RB, KDR, SH3GL1
Column: supp_gr.240093.118_Supplemental_Table_S5.xlsx-C-Unnamed_271
Caption: Supplemental Material

Paper: PMC6442391 (part 6 of 6)
